Paper: PMC7509606
Source: Rummagene, which extracts columns of genes from supplementary tables. Genes are given as human symbols even where the study used another organism, and not in the table's order.

Column: Manuscript_expert_elicitation_HOC_MDM_4_Appendix5_online_supp.docx-3-Group
Caption: Manuscript_expert_elicitation_HOC_MDM_4_Appendix5_online_supp – Supplemental material for Health Opportunity Costs: Assessing the Implications of Uncertainty Using Elicitation Methods with Experts  Click here for additional data file
Genes (5): BAG6, C6orf47, PRB3, GPANK1, CLIC1
